Paper: PMC8176956
Source: Rummagene, which extracts columns of genes from supplementary tables. Genes are given as human symbols even where the study used another organism, and not in the table's order.

Column: Table2.XLS-Sheet1-Official_Symbol
Caption: Click here for additional data file
Genes (178): MFAP3L, KCTD10, IKZF1, ACTB, PICALM, ITGB1, AKNA, ELF1, LEPROT, ATP11A, TC2N, NTF3, ATP5F1B, HIPK3, TPM3, RPL29, TNPO1, HSP90AA1, SLC38A2, ARHGEF3, CLIC1, PLAC8, TAB2, ZFAND6, MARCHF3, ERP29, WAC, NFYB, CTDSPL, ZNF117, UBE2Q2, MBNL1, DDX17, RPL10, WDR1, PTPRCAP, DAPP1, MBNL3, LUC7L2, ABI1, TPP1, ERC1, HLA-A, ZNF217, HK1, CCT2, ADD1, ATP5MC2, ADAR, ASAH1, TMSB4X, ATP6V1E1, RBM39, CRBN, MEF2C, LDHA, PTGES3L, KRT18, RCAN3, STK4, RBM33, TMEFF1, QKI, TUBB, PRKAR1A, PRRC2C, STAT3, DCUN1D1, SEMA4D, LRBA, ZNF24, RBM3, RPS24, LASP1, CD37, NBR1, DCUN1D4, F3, UBQLN1, MAP3K7CL, CMIP, SUSD1, GSE1, PDE5A, ANK1, CNOT6, DAAM1, NNT, DGKD, CD9, OPA1, IKZF3, RAB13, TFPI, WASF3, GSN, SNCA, BPGM, RUFY1, RNF2, GOLM2, CAPNS1, GUCY1A1, GFI1B, DCK, CDC42, SP100, SMARCE1, POGK, MYO9B, SYNM, ATP2A3, HNRNPF, RPL17, ASAP2, CD226, RUNX3, MPP1, FOCAD, TBC1D15, PXN, ANO6, EMSY, LPP, BARD1, SWAP70, SETD3, PHACTR2, FAR1, PRELID2, PBX1, WNK1, GP6, CLNS1A, SP3, DAB2, BANK1, PTMA, GPI, GATAD2A, ZNF185, SRRM1, IPO5, IRF2BP2, ARPC1B, DNM3, PRKCD, ZEB2, RPL14, SLC25A3, KRT8, ATXN2, FTH1, ELOVL7, CAPN2, FYB1, PFKP, YWHAZ, EIF3L, NRDC, ATF7IP, DEK, SLC44A2, ATMIN, LIMS1, RPL26, CNOT8, CTTN, BTK, CSDE1, RPS15, PARN, LUC7L3, HNRNPL, RPL9, ARHGDIB, LARP4, SDCBP
